Paper: PMC8834297
Source: Rummagene, which extracts columns of genes from supplementary tables. Genes are given as human symbols even where the study used another organism, and not in the table's order.

Column: foods-11-00339.nxml--Product_Code
Caption: to the milling method. The phytic content of the commercial flours is shown in **Table 2**  Phytic acid in commercial soft wheat wholegrain floursC1C2C3C4C5C6C7
Genes (6): C2 C3 C4A C5 C6 C7
